Paper: PMC3113947
Source: Rummagene, which extracts columns of genes from supplementary tables. Genes are given as human symbols even where the study used another organism, and not in the table's order.

Column: 1743-0003-8-19.nxml--Subject
Caption: hand. Application of this scheme to the analysed sample of stroke subjects (see Table **4**)  Hand and finger type for all stroke subjectsST1ST2ST3ST4ST5ST6ST7ST8ST9ST10ST11ST12ST13ST14
Genes (9): SDCBP, MMP11, DENND2B, CRYBG1, ST14, CD82, KLF6, ST13, ST7
